Gene lists read by software from the paper's tables and supplementary files (Rummagene). Names were converted to human gene symbols, whatever the organism studied; row order is not kept.

Genes (309): AAK1, ABCA1, ADGRG6, ADGRV1, AGFG2, AHDC1, AKAP13, AKAP9, ALX1, AMER2, ANGPT1, ANKRD1, ANXA1, ANXA2, ANXA3, AR, ARC, ARID1A, ARID2, ARID4A, ARID5B, ARSJ, ATM, ATOSA, B3GNT4, BIRC6, BLTP1, BMPR2, BSN, CBARP, CBX4, CCDC57, CCN1, CCNA1, CD274, CD34, CDKN2A, CEMIP, CGNL1, CHD7, CHGA, CHL1, CHN2, CIT, CLIC6, CLTC, CNTN6, COL11A2, COL12A1, COL27A1, CREB5, CREBZF, CRHBP, CXXC5, CYP7B1, DDIT4, DENND2C, DIP2B, DKK1, DMRTA1, DNAI7, DNAJB1, DNASE1L2, DOT1L, DST, DUSP16, DUSP6, DYNC1H1, DYNC2H1, DYSF, ECM1, EEIG1, EFCAB3, EFEMP1, EGFR, EGR1, EGR2, EGR3, ELF1, EP300, EP400, ERBB4, ETV1, ETV4, ETV5, F13A1, FAM181A, FAM222A, FAT1, FAT3, FAT4, FBN1, FBN2, FBXO32, FGF19, FGFR1, FGFR3, FILIP1, FLNB, FLNC, FMO4, FN1, FOLH1, FOXC1, FRAS1, FREM1, FREM2, FRY, FRYL, GABRE, GEM, GLCE, GTF3C1, HCRTR2, HDAC9, HECTD4, HERC1, HERC2, HES1, HIVEP1, HSF2BP, HSPG2, HUWE1, ID1, ID2, IER2, IGF2R, IL11, IL32, INO80D, INTS6, ITPR1, ITPR2, JMJD1C, KIAA1755, KLF10, KLF11, KLF7, KLHL25, KMT2A, KMT2C, KRT18, LAMA2, LAMC1, LAMP5, LEF1, LFNG, LGI1, LOX, LPP, LRP1, LRP2, LRRC10B, LRRC3B, LTBP1, LYST, MACF1, MAMDC4, MAP1B, MARCHF4, MBNL2, MDN1, MGA, MKI67, MMP10, MMP25, MORN3, MTR, MXRA5, MYCBP2, MYH10, MYH9, MYLIP, MYPOP, NAV3, NBEAL1, NCR3LG1, NELFA, NEUROG2, NEXN, NHS, NKAIN3, NOTCH2, NPAS4, NSG2, OLAH, ONECUT2, OTX1, PALMD, PARVB, PAX5, PCDH17, PCDH19, PCDHB5, PCLO, PCSK2, PDCD1LG2, PDE1C, PDE4D, PGGHG, PI15, PIP5K1B, PKDCC, PKP2, PLAGL1, PLEKHA4, PLEKHG1, PLPP2, PNRC1, POU4F2, PRKDC, PRPF8, PRR5L, PRRC2C, PRUNE2, RAB23, RAB27B, RAB39A, RALYL, RANBP2, RAPGEF2, RASAL2, RELT, REXO1, RHBDF2, RNF170, RPE65, RSRP1, RTBDN, RYR3, SAMD12, SCRIB, SDK2, SH2B2, SH3GL2, SKIL, SLC12A5, SLC35A3, SLC4A11, SLC7A11, SMG1, SMOC1, SNAI1, SOBP, SORL1, SOX13, SOX8, SP8, SP9, SPP1, SPTAN1, SPTBN1, SPTLC3, SRGAP1, ST3GAL1, STMN2, STRA6, SV2C, SYNE1, SYT1, SYT4, SYTL5, TCIM, TCIRG1, TEK, TENM4, TFPI2, TGFA, TGFBI, THSD7A, TMEM37, TNC, TNFAIP3, TNRC6B, TRAPPC4, TRRAP, TSGA10IP, TSPAN2, TUBB1, TUFT1, TULP4, UBR4, UGGT1, USP24, USP53, USP9X, UTRN, VGF, VPS13C, VPS13D, VWA8, WDFY3, WNK3, WNT3, WNT4, WNT7A, WNT8B, XRCC2, ZC3H12C, ZFHX3, ZFHX4, ZFP2, ZNF106, ZNF121, ZNF154, ZNF292, ZNF462, ZNF703, ZSCAN23
Column: 41398_2017_54_MOESM2_ESM.xlsx-SUPPLEMENTARY_TABLE_4-gene
Caption: Supplementary Tables 2-7

Genes (802): AAK1, ABCA1, ABL2, ACACA, ACAP3, ACVR2B, ACVRL1, ADAM11, ADAM33, ADAMTS10, ADAMTS15, ADCYAP1R1, ADGRB2, ADGRG6, ADGRL3, ADGRV1, ADM5, AFF1, AFF3, AGER, AHDC1, AIFM3, AJUBA, AK7, AKAP12, AKAP13, AKAP9, ALMS1, AMER2, AMN, AMOT, AMOTL2, AMY2B, ANK2, ANKRD1, ANKRD31, ANXA1, ANXA2, ANXA3, APBB3, APLNR, APOE, AQP4, AR, ARGLU1, ARHGAP10, ARHGAP21, ARHGAP32, ARHGAP33, ARHGAP4, ARHGEF12, ARID1A, ARID1B, ARID2, ARID5A, ARID5B, ARMC12, ARSA, ARSF, ART5, ARTN, ASIC3, ASS1, ATF3, ATG16L2, ATM, ATP1A2, ATP1A3, ATP1B2, ATP2A3, ATP8B3, BAAT, BAIAP3, BARHL2, BARX1, BCAM, BCL2L1, BCL2L14, BCL6, BDNF, BIK, BIRC6, BLTP1, BLTP3A, BLVRB, BMF, BSN, C11orf87, C1QL1, C1RL, C2orf80, CA2, CACNA1G, CACNA2D1, CADPS, CALY, CAPRIN2, CARD9, CBARP, CBLN1, CBX4, CCDC39, CCDC88B, CCL22, CCNL2, CD14, CD274, CD34, CD4, CD74, CD9, CDC42BPA, CDC42BPG, CDC42EP3, CDC42EP5, CDH7, CDK18, CDK5RAP3, CEMIP, CENPF, CEP350, CERCAM, CGNL1, CHAC1, CHD1, CHD6, CHD7, CHL1, CHRD, CHRNA2, CHRNA4, CHTF18, CIART, CIMAP1B, CIT, CLDN6, CLYBL, CNTN2, CNTN6, COBL, COL11A2, COL12A1, COL14A1, COL1A1, COL1A2, COL25A1, COL4A1, COL6A2, COL6A3, COL7A1, COL9A1, COL9A2, COX6B2, CPED1, CPNE7, CRABP2, CRACR2B, CREBBP, CREBZF, CREG1, CRIM1, CRISPLD2, CROCC, CRYL1, CSPG5, CSRP1, CTSK, CXCL6, CXXC5, CYB5R2, CYP2D7, D2HGDH, DACH1, DCDC2B, DDAH1, DDR2, DIABLO, DIO3, DIP2B, DIRAS2, DLG2, DLK1, DNM3, DOK5, DOT1L, DPPA3, DST, DUSP9, DYNC1H1, DYNC2H1, E2F8, EBF4, ECEL1, EFCC1, EFNA3, EFNB3, EGF, EGR1, EGR2, EGR3, EHBP1L1, ELL2, ELMOD1, ELN, EME2, EML2, ENGASE, ENO3, ENPP5, EP300, EP400, EPC1, EPHA5, EPS8L2, ERBB4, ERC1, ERF, ERV3-1, ESYT3, EVA1A, EXD3, F10, F12, F3, FAM131C, FAM181A, FAM181B, FAM78A, FAT1, FAT3, FAT4, FBLN2, FBN1, FBN2, FBRSL1, FBXO32, FGF23, FGFR1, FGFR3, FGFR4, FILIP1, FLNB, FMN1, FN1, FNDC10, FOLH1, FOSL2, FOXC1, FRAS1, FRYL, FZD10, FZD5, GABBR1, GABRE, GALNT12, GAS6, GATD1, GCNT1, GDPD2, GFRA1, GGT7, GIPR, GLIS3, GLYCTK, GNB3, GNG8, GOLGA8A, GOLGA8B, GOLGA8S, GOLGB1, GPC3, GPR176, GPR3, GPR35, GRIA1, GRIK5, GRK5, GRM7, GSN, GUCY1A2, H1-4, H3C10, H4C5, H4C8, HAGHL, HCN1, HEATR5A, HECTD4, HEG1, HELZ, HERC1, HERC2, HERPUD1, HES4, HES7, HEYL, HIC1, HIP1, HIPK2, HLA-DMA, HLA-E, HOMEZ, HRC, HRH3, HS3ST3A1, HSD11B2, HSPA5, HSPB1, HSPG2, HTT, HUWE1, ICAM1, ICAM5, IER2, IER5L, IFI6, IFITM1, IFITM2, IFITM3, IGF1R, IGF2, IGF2R, IGFBP3, IKZF1, INHBB, INO80D, IRS1, ISM1, ITGA2, ITGA2B, ITGB3, JADE1, JAG2, JAK3, JDP2, JMJD1C, KALRN, KAT6B, KCNA4, KCNB2, KCNC4, KDM3B, KIAA1549, KIAA1671, KIAA1755, KIDINS220, KIF17, KIFC2, KLF16, KLF4, KLF5, KLF7, KLHL17, KMT2A, KMT2C, L1TD1, L3MBTL1, LAG3, LAMP5, LATS2, LCOR, LEF1, LENG8, LGALS1, LGALS3BP, LGI1, LGI2, LHX1, LIMCH1, LMNTD2, LNPEP, LOX, LPAR2, LPCAT4, LPP, LRAT, LRCH4, LRP1, LRP2, LRRC10B, LRRC61, LRRN1, LRWD1, LY6G5B, LYST, MACF1, MAMDC2, MAMDC4, MAN1C1, MAN2C1, MAP1B, MAP3K6, MAPK15, MARCHF4, MASP1, MAST3, MBLAC1, MBNL2, MBNL3, MDGA1, MDGA2, MDM2, MDN1, MED13L, MEGF6, MEIS2, MEPCE, METRN, MGA, MICB, MITF, MKI67, MLXIPL, MMP10, MMP16, MMP17, MMP23B, MMP25, MOB3C, MOXD1, MRO, MRTFB, MSX1, MTHFD2, MTURN, MUC1, MXD1, MYBPC1, MYC, MYCBP2, MYH10, MYH9, MYO16, MYO5A, MYO9A, MYPOP, MYT1L, NAT16, NAV1, NAV2, NBEAL1, NCCRP1, NCOA2, NCOR1, NDNF, NEO1, NETO1, NEUROD4, NEXN, NFAT5, NFE2L3, NFIB, NGB, NHLH1, NHLH2, NHS, NIBAN1, NKAIN3, NKD1, NKD2, NMNAT3, NMUR2, NOS3, NOTCH2, NPAS4, NPDC1, NPPB, NPPC, NPW, NR2F1, NR2F2, NRBP2, NRCAM, NRK, NSD1, NT5E, NTRK3, NUDT18, NUP62CL, NXPH2, NXPH3, OCIAD2, OGDHL, OGFRL1, ONECUT2, OPRK1, OSR2, OTX1, OTX2, PABPC1L, PALLD, PALM3, PAPPA, PAX7, PCBP3, PCDH15, PCDH17, PCDH19, PCDH8, PCDH9, PCDHB3, PCDHB5, PCLO, PCOLCE, PCSK1N, PCSK4, PDE2A, PEAK1, PGGHG, PHF23, PHF7, PHLPP1, PI15, PIDD1, PKDCC, PLA2R1, PLAU, PLCB2, PLCG2, PLCL1, PLEKHA4, PLEKHB1, PLEKHG1, PLEKHH2, PLIN5, PLOD2, PLXDC2, PMAIP1, PMEL, PNISR, PNMA3, POU3F1, POU4F2, PPARGC1A, PPM1J, PPM1N, PPP1R14C, PPP1R15A, PPP1R17, PPP1R1A, PPP1R1B, PRAG1, PRDM12, PRKCA, PRKCD, PRKCG, PRKCH, PRKDC, PRODH, PRPF8, PRRC2C, PRRT2, PRSS12, PRSS35, PRSS56, PRTG, PSPH, PTCH1, PTGIS, PTGS1, PTK6, PTPN14, PTPRD, PUS7L, PYROXD2, RALGAPA2, RAPGEF2, RARG, RASAL2, RASD1, RASL12, RASSF10, RASSF7, RBP4, REEP6, REM2, REV3L, RFTN1, RFX3, RGL4, RGS11, RGS16, RHBDL1, RHOU, RHPN1, RIN1, RNF170, ROBO3, RSRP1, RTBDN, RTL1, RTN1, RUBCNL, S100A6, S100B, S1PR5, SALL1, SAP25, SAT1, SAXO4, SBK2, SCML1, SCN3B, SCN7A, SCUBE1, SDK2, SEC31B, SELENBP1, SEMA3D, SEMA6B, SERPINB8, SERPING1, SETBP1, SHD, SHFL, SHROOM3, SIK1, SIRAL2, SIRT4, SLC16A3, SLC17A6, SLC17A7, SLC1A4, SLC22A31, SLC25A27, SLC25A30, SLC2A4, SLC44A3, SLC45A3, SLC4A11, SLC4A3, SLC7A11, SLC9A3, SLCO1C1, SLFN12, SLFN13, SMG1, SNAPC1, SORCS1, SORCS2, SORL1, SOX13, SOX3, SOX8, SOX9, SP5, SP8, SP9, SPACA6, SPAG6, SPARCL1, SPHK1, SPOCK2, SPOCK3, SPP1, SPPL2B, SPRY4, SPTAN1, SPTBN1, SPTLC3, SPX, SRGAP1, SRRM3, SSC4D, SSC5D, ST3GAL1, STAC2, STARD8, STC1, STMN2, STON2, SULF2, SUSD2, SUSD3, SVIL, SYNE1, SYT4, SYTL1, TAC3, TAF1C, TAFA4, TAMALIN, TANC2, TDRP, TENM3, TENM4, TES, TESK1, TESMIN, TFAP2B, TFEB, TFRC, TGFBI, TGFBR3L, THSD7A, TMC6, TMEM102, TMEM119, TMEM132C, TMEM158, TMEM175, TMEM178B, TMEM196, TMEM258, TMEM42, TMEM63C, TMEM74B, TMEM87B, TNNI3, TNNT1, TNRC6B, TOX, TPBG, TPH1, TPPP, TPPP3, TRABD2B, TRAPPC14, TRIB3, TRIM48, TRIM49B, TRIM69, TRIM71, TRIO, TRIP10, TRMT9B, TRPS1, TRRAP, TSSK3, TTC14, TTC36, TTYH1, TUFT1, TULP4, TWIST1, UAP1L1, UBR4, UBR5, UGGT1, UNC5C, USF3, USH1G, USP24, USP43, USP53, USP9X, UTP20, UTRN, VAMP8, VCAM1, VGF, VGLL3, VPS13B, VPS13C, VPS13D, VSIG1, VWA7, VWCE, WARS1, WDFY3, WDR7, WDR90, WFDC1, WFIKKN2, WNK1, WNT1, WNT3, WNT4, WNT7A, WNT7B, WNT9B, WSB1, XRCC2, YBX2, YJEFN3, YPEL2, ZBTB7A, ZBTB7B, ZCCHC12, ZDHHC8, ZFHX3, ZFHX4, ZFP36L1, ZFX, ZFYVE26, ZIC1, ZIC3, ZIC4, ZNF16, ZNF292, ZNF331, ZNF354B, ZNF385B, ZNF462, ZNF582, ZNF627, ZNF692, ZNF774, ZNF827, ZNF83, ZNRF3, ZXDA
Column: 41398_2017_54_MOESM2_ESM.xlsx-SUPPLEMENTARY_TABLE_5-gene
Caption: Supplementary Tables 2-7

Genes (409): ABHD17A, ADARB2, ADAT2, ADGRA1, ADGRB1, ADIRF, AHDC1, AJM1, AMOTL2, ANKRD1, ANKRD30BL, ANKRD9, ANTKMT, APC2, AQP4, ARID5B, ASXL2, ATF3, ATP1A2, ATP5F1D, ATP5MK, ATP6V0C, AURKAIP1, B4GALT5, BARHL2, BCORL1, BLOC1S3, BRI3, BTBD17, C12orf75, C1QTNF4, C1orf122, C4orf33, C8orf58, CA2, CADPS, CBLN2, CBX4, CCDC102A, CCDC85A, CCDC85B, CCN1, CCN2, CCNA1, CD55, CDHR2, CDK5R2, CDKN1C, CEBPB, CEBPD, CEMIP, CENPV, CFH, CHAC1, CHCHD10, CHL1, CHN2, CHST7, CIT, CITED2, CITED4, CNOT6L, CNTN1, CNTN2, COL1A2, COL25A1, CPED1, CPLX1, CPLX2, CRELD2, CRIP2, CRISPLD2, CST3, CTXN1, CYBA, CYP26A1, DACH1, DAPK3, DCP2, DCT, DDI2, DDX21, DDX46, DIRAS2, DLG2, DLL3, DMTN, DNAJB1, DNLZ, DNM3, DNMBP, DTX1, DUSP1, DUSP28, DUSP5, EBF3, ECEL1, EDN1, EGR1, EGR3, EID2, EIF3C, ELP4, ENOX1, EPHA5, ESPN, EVA1B, EYA3, EYA4, FAM171A2, FAM181A, FAM229A, FAM89B, FBLL1, FBLN1, FBLN5, FBXL8, FBXO15, FBXO32, FGD3, FGFR1, FHL2, FILIP1, FILIP1L, FJX1, FKBP5, FLT3LG, FLVCR1, FOLH1, FOS, FOSB, FOSL2, FOXB1, FUS, FUT9, GABRA6, GABRQ, GADD45GIP1, GCNT1, GLCE, GLI4, GLRA2, GOLGA6L10, GPATCH4, GPCPD1, GPR37, GRM7, GSX1, H1-10, H2AC20, H2AC6, H2AX, H2BC9, H4C5, HCN1, HEBP2, HES1, HES4, HES6, HINT2, HOMEZ, HOXA2, ID1, ID2, ID3, ID4, IGFBP3, IL11, IL1A, INA, INSM1, IRF2, IRS2, IRX5, ISLR2, ISM1, JUNB, JUND, JUP, KCNN1, KDM3A, KISS1R, KLF10, KLF11, KLF5, KLF7, KLHL1, KLHL35, KRT10, L1TD1, LATS2, LFNG, LGI2, LHX1, LHX5, LIPT2, LONRF2, LOXL1, LPP, LRSAM1, LRWD1, LY6H, MAPT, MARCHF4, MBNL2, MEIS2, METRN, METRNL, METTL26, MEX3B, MEX3D, MMP10, MNT, MRPL41, MTAP, MYC, MYCN, MYT1L, NAP1L3, NCR3LG1, NDEL1, NDUFAF8, NENF, NICOL1, NKD1, NMB, NMUR2, NOC3L, NOP2, NPTX2, NPY5R, NR2F6, NR4A1, NR4A2, NR4A3, NUDT8, NUFIP2, NXPH3, OCSTAMP, ODAD3, OLAH, OSR2, OTP, OTUD7A, OTUD7B, OTX1, OTX2, PAG1, PALM3, PAX7, PCDH15, PCDHB5, PCOLCE2, PCSK1N, PCSK2, PDE1C, PDK4, PDP2, PEG3, PGLS, PHC2, PHLDA3, PI15, PIM1, PLAU, PLCL1, PLD5, PLEKHA4, PLPPR3, PMAIP1, PNN, POU3F3, PPP1R14B, PPP1R35, PRAG1, PRDM12, PRDM8, PRKCH, PRP4K, PRPF38B, PRPH, PRSS12, PTAR1, PTPRE, PXDNL, RAB39A, RBM25, REL, REX1BD, RHOB, RNF130, RNF170, ROBO2, RPRML, RPS2, RSPH4A, RSRP1, RTN1, RUNDC3A, RUNX1T1, S100B, SAC3D1, SAMD1, SCAND1, SCARF2, SCN2A, SCN7A, SCRT1, SDC4, SDF2L1, SELENOI, SELENOM, SEMA3F, SEPTIN4, SERPINE1, SEZ6, SFMBT2, SFRP4, SH3PXD2A, SLC17A6, SLC25A41, SLC35A3, SLC4A5, SLC5A12, SLC7A2, SLCO1C1, SMPD3, SNAPC1, SNPH, SNTB2, SOX21, SOX3, SOX9, SP8, SP9, SPRY4, SRF, STC1, STMN2, SYT1, SYT4, TAF15, TBC1D32, TDRD7, TENT5B, TFAP2B, TFRC, TGFBI, THRB, TIMP2, TLNRD1, TLR6, TMCC3, TMEM160, TMEM187, TMEM59L, TMTC1, TNFRSF21, TNMD, TNRC18, TOGARAM2, TOX, TPGS1, TRAPPC12, TRAPPC14, TRAPPC5, TRIB3, TRIR, TRMT9B, TSC22D2, TTC9B, TUBB4A, TXLNB, UBA7, UBE2QL1, UBE2S, UNCX, URB2, VGF, VWA7, VWA8, WDR86, WEE1, WFIKKN1, WRNIP1, XRCC2, YPEL3, YY1, ZBED8, ZBTB7B, ZFPM1, ZNF16, ZNF33A, ZNF347, ZNF358, ZNF367, ZNF385B, ZNF414, ZNF441, ZNF524, ZNF580, ZNF628, ZNF688, ZNF703, ZNF771, ZNF780A, ZNF787, ZNF837, ZSCAN18
Column: 41398_2017_54_MOESM2_ESM.xlsx-SUPPLEMENTARY_TABLE_6-gene
Caption: Supplementary Tables 2-7

Genes (1016): AAK1, ABCA1, ABL2, ACACA, ACAP3, ACVR2B, ADAM11, ADAMTS10, ADAMTS15, ADARB2, ADAT2, ADCYAP1R1, ADGRA1, ADGRB2, ADGRL3, ADGRV1, AFF1, AFF3, AGFG2, AHDC1, AIFM3, AJM1, AJUBA, AK7, AKAP12, AKAP13, AKAP9, ALMS1, ALX1, AMER2, AMOT, AMOTL2, ANK2, ANKRD30BL, ANKRD31, ANKRD9, ANTKMT, ANXA2, ANXA3, APBB3, APC2, AR, ARC, ARGLU1, ARHGAP10, ARHGAP21, ARHGAP33, ARHGEF12, ARID1A, ARID1B, ARID2, ARID4A, ARID5A, ARID5B, ARSA, ART5, ARTN, ASS1, ASXL2, ATF3, ATG16L2, ATM, ATOSA, ATP1A3, ATP1B2, ATP5F1D, ATP5MK, ATP6V0C, ATP8B3, AURKAIP1, B3GNT4, B4GALT5, BAIAP3, BARHL2, BCAM, BCL2L1, BCL6, BDNF, BIK, BIRC6, BLOC1S3, BLTP1, BLTP3A, BLVRB, BMF, BMPR2, BRI3, BSN, BTBD17, C12orf75, C1QL1, C1QTNF4, C1RL, C1orf122, C4orf33, C8orf58, CA2, CACNA1G, CACNA2D1, CADPS, CALY, CAPRIN2, CARD9, CBARP, CBLN1, CBLN2, CBX4, CCDC102A, CCDC39, CCDC57, CCDC85A, CCDC85B, CCDC88B, CCN1, CCN2, CCNA1, CCNL2, CD55, CD9, CDC42BPA, CDC42BPG, CDC42EP3, CDC42EP5, CDH7, CDHR2, CDK18, CDK5R2, CDK5RAP3, CDKN1C, CDKN2A, CEBPB, CEBPD, CEMIP, CENPF, CENPV, CEP350, CERCAM, CGNL1, CHAC1, CHCHD10, CHD6, CHD7, CHGA, CHL1, CHN2, CHRD, CHRNA4, CHST7, CHTF18, CIART, CIMAP1B, CIT, CITED2, CITED4, CLTC, CLYBL, CNOT6L, CNTN1, CNTN2, COL11A2, COL1A1, COL25A1, COL27A1, COL4A1, COL6A2, COL9A2, COX6B2, CPLX1, CPLX2, CPNE7, CRABP2, CRACR2B, CREBBP, CREBZF, CREG1, CRELD2, CRIM1, CRIP2, CRISPLD2, CROCC, CRYL1, CSPG5, CSRP1, CST3, CTXN1, CXXC5, CYBA, CYP7B1, D2HGDH, DACH1, DAPK3, DCP2, DDAH1, DDI2, DDIT4, DDX21, DDX46, DENND2C, DIABLO, DIO3, DIP2B, DIRAS2, DKK1, DLG2, DLK1, DLL3, DMRTA1, DNAI7, DNAJB1, DNASE1L2, DNLZ, DNM3, DNMBP, DOK5, DOT1L, DST, DTX1, DUSP1, DUSP16, DUSP28, DUSP5, DUSP6, DUSP9, DYNC1H1, DYNC2H1, E2F8, EBF3, EBF4, EEIG1, EFCC1, EFEMP1, EFNA3, EFNB3, EGFR, EGR1, EGR2, EGR3, EHBP1L1, EID2, EIF3C, ELL2, ELMOD1, ELN, ELP4, EME2, EML2, ENGASE, ENO3, ENOX1, ENPP5, EP300, EP400, EPC1, EPHA5, EPS8L2, ERBB4, ERC1, ERF, ERV3-1, ESPN, ETV1, ETV4, ETV5, EVA1A, EVA1B, EXD3, EYA3, EYA4, F10, F3, FAM131C, FAM171A2, FAM181A, FAM181B, FAM222A, FAM78A, FAM89B, FAT1, FAT4, FBLL1, FBLN1, FBLN2, FBLN5, FBN1, FBN2, FBRSL1, FBXL8, FBXO15, FBXO32, FGD3, FGF19, FGFR1, FGFR3, FGFR4, FHL2, FILIP1L, FJX1, FKBP5, FLNB, FLNC, FLT3LG, FLVCR1, FMN1, FN1, FNDC10, FOLH1, FOS, FOSB, FOSL2, FOXB1, FOXC1, FRAS1, FREM2, FRY, FRYL, FUS, FUT9, FZD10, FZD5, GABBR1, GABRQ, GADD45GIP1, GALNT12, GAS6, GATD1, GCNT1, GDPD2, GEM, GFRA1, GGT7, GIPR, GLCE, GLI4, GLIS3, GLYCTK, GNB3, GNG8, GOLGB1, GPATCH4, GPC3, GPCPD1, GPR176, GPR3, GPR35, GPR37, GRIA1, GRK5, GRM7, GSN, GSX1, GTF3C1, GUCY1A2, H1-10, H1-4, H2AC20, H2AC6, H2AX, H2BC9, H3C10, H4C5, H4C8, HAGHL, HDAC9, HEATR5A, HEBP2, HECTD4, HEG1, HELZ, HERC1, HERC2, HERPUD1, HES1, HES4, HES6, HEYL, HIC1, HINT2, HIP1, HIPK2, HIVEP1, HLA-E, HOMEZ, HOXA2, HRC, HRH3, HS3ST3A1, HSD11B2, HSF2BP, HSPA5, HSPB1, HSPG2, HTT, HUWE1, ICAM1, ICAM5, ID1, ID2, ID3, ID4, IER2, IER5L, IFI6, IFITM2, IFITM3, IGF1R, IGF2, IGF2R, IGFBP3, IKZF1, IL11, INA, INHBB, INO80D, INSM1, INTS6, IRF2, IRS1, IRS2, IRX5, ISM1, ITGB3, ITPR1, ITPR2, JADE1, JAG2, JAK3, JDP2, JMJD1C, JUNB, JUND, JUP, KALRN, KAT6B, KCNA4, KCNB2, KCNC4, KCNN1, KDM3A, KDM3B, KIAA1549, KIAA1755, KIDINS220, KIF17, KIFC2, KISS1R, KLF10, KLF11, KLF16, KLF4, KLF5, KLF7, KLHL17, KLHL25, KLHL35, L3MBTL1, LAG3, LAMA2, LAMC1, LAMP5, LATS2, LEF1, LENG8, LFNG, LGALS1, LGALS3BP, LGI2, LHX1, LHX5, LIMCH1, LIPT2, LMNTD2, LNPEP, LONRF2, LOX, LOXL1, LPAR2, LPCAT4, LPP, LRCH4, LRP1, LRP2, LRRC10B, LRRN1, LRSAM1, LRWD1, LTBP1, LY6G5B, LY6H, LYST, MACF1, MAMDC2, MAN1C1, MAN2C1, MAP1B, MAP3K6, MAPK15, MAPT, MARCHF4, MASP1, MAST3, MBLAC1, MBNL3, MDGA1, MDGA2, MDM2, MDN1, MED13L, MEGF6, MEIS2, MEPCE, METRN, METRNL, METTL26, MEX3B, MEX3D, MGA, MICB, MITF, MKI67, MLXIPL, MMP16, MMP17, MMP23B, MNT, MOB3C, MOXD1, MRPL41, MRTFB, MSX1, MTAP, MTHFD2, MTR, MTURN, MUC1, MXD1, MYC, MYCBP2, MYCN, MYH10, MYH9, MYLIP, MYO5A, MYO9A, MYPOP, NAP1L3, NAT16, NAV1, NAV2, NBEAL1, NCCRP1, NCOA2, NCOR1, NCR3LG1, NDEL1, NDNF, NDUFAF8, NELFA, NENF, NEO1, NETO1, NEUROG2, NEXN, NFAT5, NFE2L3, NFIB, NHLH1, NHS, NIBAN1, NICOL1, NKD1, NKD2, NMB, NMNAT3, NMUR2, NOC3L, NOP2, NOS3, NOTCH2, NPAS4, NPDC1, NPPB, NPPC, NPTX2, NPY5R, NR2F1, NR2F2, NR2F6, NR4A1, NR4A2, NR4A3, NRBP2, NRCAM, NSD1, NSG2, NTRK3, NUDT18, NUDT8, NUFIP2, NUP62CL, NXPH2, NXPH3, ODAD3, OGDHL, OGFRL1, ONECUT2, OPRK1, OSR2, OTP, OTUD7A, OTUD7B, OTX1, OTX2, PABPC1L, PAG1, PALLD, PAPPA, PAX5, PAX7, PCBP3, PCDH17, PCDH19, PCDH8, PCDH9, PCLO, PCOLCE, PCSK1N, PCSK2, PCSK4, PDE1C, PDE2A, PDE4D, PDK4, PDP2, PEAK1, PGGHG, PGLS, PHC2, PHF23, PHF7, PHLDA3, PHLPP1, PIDD1, PIM1, PIP5K1B, PKDCC, PKP2, PLA2R1, PLAGL1, PLAU, PLCB2, PLCG2, PLCL1, PLD5, PLEKHA4, PLEKHB1, PLEKHG1, PLEKHH2, PLIN5, PLOD2, PLPP2, PLPPR3, PLXDC2, PMAIP1, PMEL, PNISR, PNMA3, PNN, PNRC1, POU3F1, POU3F3, POU4F2, PPARGC1A, PPM1J, PPP1R14B, PPP1R14C, PPP1R15A, PPP1R1A, PPP1R35, PRDM12, PRDM8, PRKCA, PRKCD, PRKCG, PRKDC, PRODH, PRP4K, PRPF38B, PRPF8, PRPH, PRR5L, PRRC2C, PRRT2, PRSS12, PRSS35, PRSS56, PRTG, PRUNE2, PSPH, PTAR1, PTCH1, PTGIS, PTGS1, PTK6, PTPN14, PTPRD, PTPRE, PUS7L, PYROXD2, RAB23, RAB39A, RALGAPA2, RALYL, RANBP2, RARG, RASAL2, RASD1, RASL12, RASSF10, RASSF7, RBM25, REEP6, REL, RELT, REM2, REV3L, REX1BD, REXO1, RFTN1, RFX3, RGS11, RGS16, RHBDF2, RHBDL1, RHOB, RHOU, RHPN1, RIN1, RNF130, RNF170, ROBO2, ROBO3, RPRML, RPS2, RSPH4A, RSRP1, RTBDN, RTN1, RUBCNL, RUNDC3A, RUNX1T1, RYR3, S100B, SAC3D1, SALL1, SAMD1, SAMD12, SAT1, SAXO4, SBK2, SCAND1, SCARF2, SCML1, SCN3B, SCN7A, SCRIB, SCRT1, SCUBE1, SDC4, SDF2L1, SDK2, SEC31B, SELENOI, SELENOM, SEMA3D, SEMA3F, SEPTIN4, SERPINB8, SERPINE1, SERPING1, SETBP1, SEZ6, SFMBT2, SFRP4, SH2B2, SH3GL2, SH3PXD2A, SHD, SHFL, SHROOM3, SIK1, SIRAL2, SKIL, SLC12A5, SLC16A3, SLC17A7, SLC1A4, SLC25A27, SLC25A30, SLC2A4, SLC35A3, SLC44A3, SLC45A3, SLC4A11, SLC4A3, SLC7A2, SLC9A3, SMG1, SMOC1, SMPD3, SNAI1, SNAPC1, SNPH, SNTB2, SOBP, SORCS1, SORCS2, SORL1, SOX13, SOX21, SOX3, SOX8, SOX9, SP5, SP8, SP9, SPACA6, SPAG6, SPHK1, SPOCK2, SPOCK3, SPPL2B, SPRY4, SPTAN1, SPTBN1, SRF, SRGAP1, SRRM3, SSC4D, SSC5D, ST3GAL1, STAC2, STMN2, STRA6, SULF2, SUSD2, SUSD3, SVIL, SYNE1, SYT1, SYT4, TAC3, TAF15, TAF1C, TAFA4, TAMALIN, TBC1D32, TCIRG1, TDRD7, TDRP, TENM3, TENM4, TENT5B, TES, TESK1, TESMIN, TFEB, TFPI2, TFRC, TGFA, TGFBR3L, THRB, THSD7A, TIMP2, TLNRD1, TMC6, TMCC3, TMEM102, TMEM119, TMEM132C, TMEM158, TMEM160, TMEM175, TMEM178B, TMEM187, TMEM196, TMEM258, TMEM37, TMEM42, TMEM59L, TMEM63C, TMEM74B, TMEM87B, TMTC1, TNFAIP3, TNFRSF21, TNNI3, TNRC18, TNRC6B, TOX, TPBG, TPGS1, TPPP, TPPP3, TRABD2B, TRAPPC12, TRAPPC14, TRAPPC4, TRAPPC5, TRIB3, TRIM69, TRIM71, TRIO, TRIP10, TRIR, TRPS1, TRRAP, TSC22D2, TSPAN2, TTC14, TTC9B, TTYH1, TUBB4A, TUFT1, TWIST1, UAP1L1, UBE2S, UBR4, UBR5, UGGT1, UNC5C, UNCX, URB2, USF3, USH1G, USP24, USP43, USP53, USP9X, UTP20, UTRN, VGF, VGLL3, VPS13B, VPS13C, VPS13D, VWA8, VWCE, WARS1, WDFY3, WDR7, WDR86, WDR90, WEE1, WFDC1, WFIKKN1, WNK1, WNK3, WNT3, WNT4, WNT7A, WNT7B, WNT9B, WRNIP1, WSB1, XRCC2, YBX2, YJEFN3, YPEL2, YPEL3, YY1, ZBED8, ZBTB7A, ZBTB7B, ZC3H12C, ZCCHC12, ZDHHC8, ZFHX3, ZFHX4, ZFP2, ZFP36L1, ZFPM1, ZFX, ZFYVE26, ZIC1, ZIC4, ZNF121, ZNF16, ZNF292, ZNF331, ZNF33A, ZNF347, ZNF354B, ZNF358, ZNF367, ZNF414, ZNF441, ZNF462, ZNF524, ZNF580, ZNF582, ZNF627, ZNF628, ZNF688, ZNF692, ZNF703, ZNF771, ZNF774, ZNF780A, ZNF787, ZNF827, ZNF83, ZNF837, ZNRF3, ZSCAN18, ZSCAN23, ZXDA
Column: 41398_2017_54_MOESM2_ESM.xlsx-SUPPLEMENTARY_Table_7-gene
Caption: Supplementary Tables 2-7

Paper: PMC5802550
